Paper: PMC7686997
Source: Rummagene, which extracts columns of genes from supplementary tables. Genes are given as human symbols even where the study used another organism, and not in the table's order.

Column: JCMM-24-12706-s005.docx-1-Genes; JCMM-24-12706.nxml--Key_genes
Caption: N6‐methyladenosine‐containing RNA binding, poly (A) RNA binding, and nucleic acid and protein binding (Table **S1**)  Table S1‐S2  Click here for additional data file
Genes (24): TCN1 SLC7A11 MMP12 CCL2 AHRR GAD1 LTF ALDH3A1 MUCL1 CEACAM5 AKR1B10 CYP1A1 EGF STATH GPX2 SEMA5B UCHL1 BCL2A1 CLEC5A PROK2 CABYR PLA2G7 CYP1B1 SPP1
